Source: Rummagene, which extracts columns of genes from supplementary tables. Genes are given as human symbols even where the study used another organism, and not in the table's order.

Genes (848): AADAT, AASS, ABAT, ACAA1, ACAA2, ACACA, ACACB, ACAD8, ACADS, ACADVL, ACAT2, ACER3, ACLY, ACO1, ACO2, ACOT2, ACOT7, ACOT8, ACOX1, ACOX2, ACOX3, ACP2, ACSBG1, ACSF3, ACSL3, ACSL4, ACSS2, ACSS3, ACYP1, ACYP2, ADA, ADCY2, ADCY3, ADCY6, ADCY9, ADH5, ADK, ADO, ADPGK, ADPRM, ADSL, ADSS1, ADSS2, AFMID, AGA, AGL, AGPAT1, AGPAT2, AGPAT3, AGPAT4, AGPAT5, AGPS, AHCY, AHCYL1, AHCYL2, AK2, AK3, AK4, AK8, AKR7A2, ALAD, ALAS1, ALDH1B1, ALDH3A2, ALDH3B1, ALDH4A1, ALDH5A1, ALDH6A1, ALDH7A1, ALDH9A1, ALDOA, ALDOC, ALG1, ALG10, ALG12, ALG13, ALG14, ALG2, ALG3, ALG6, ALG8, AMDHD2, APIP, APRT, ARSA, ARSB, ASAH1, ASL, ASPNAT, ATP5F1C, ATP5F1D, ATP5F1E, ATP5MC1, ATP5MC2, ATP5ME, ATP5PD, ATP5PF, ATP5PO, ATP6AP1, ATP6V0A2, ATP6V0B, ATP6V0D1, ATP6V0E1, ATP6V1C1, ATP6V1D, ATP6V1E1, ATP6V1E2, ATP6V1G1, ATP6V1G2, AUH, B3GALNT2, B3GALT1, B3GALT6, B3GAT1, B3GAT3, B3GLCT, B3GNT2, B3GNT5, B4GALT1, B4GALT2, B4GALT4, B4GALT6, B4GALT7, BBOX1, BCAT1, BCAT2, BCKDHB, BDH2, BLVRB, BPNT1, BPNT2, BST1, CA12, CA2, CA3, CAD, CAMKMT, CANT1, CARNMT1, CAT, CBR1, CBR3, CBS, CDIPT, CDS2, CEPT1, CERK, CERS1, CERS2, CERS4, CERS5, CES2, CH25H, CHAC2, CHDH, CHKB, CHPF, CHPF2, CHPT1, CHST1, CHST10, CHST14, CHST2, CHST3, CHST7, CHSY1, CHSY3, CKB, CNDP2, COASY, COLGALT1, COLGALT2, COMT, COQ2, COQ3, COQ5, COQ6, COX10, COX11, COX15, COX17, COX4I1, COX5A, COX5B, COX6A1, COX6B1, COX6C, COX7B, COX8A, COXFA4, CP, CPOX, CPT1A, CPT2, CRLS1, CRYL1, CS, CSAD, CTPS2, CYB5R1, CYB5R2, CYB5R3, CYB5R4, CYB5R5, CYC1, CYP27A1, CYP2R1, CYP2U1, CYP46A1, CYP51A1, DBT, DCK, DCTD, DCTPP1, DCXR, DDO, DDOST, DERA, DGAT1, DGKA, DGKD, DGKE, DGKG, DGKH, DGKQ, DGKZ, DGUOK, DHCR24, DHCR7, DHDDS, DHFR, DHFR2, DHODH, DHRS11, DHRS3, DHRS4, DHRS4L2, DHTKD1, DLAT, DLST, DNMT1, DNMT3A, DNMT3B, DOLK, DOT1L, DPAGT1, DPM1, DPM2, DPM3, DPYD, DTYMK, DUT, EARS2, EBP, ECHDC1, ECHS1, ECI1, ECI2, ELOVL1, ELOVL2, ELOVL5, ELOVL6, ENGASE, ENO1, ENOPH1, ENOSF1, ENTPD4, ENTPD5, ENTPD6, EOGT, EPHX1, EPHX2, ETHE1, ETNK1, ETNK2, EXT1, EXT2, EXTL2, EXTL3, EZH1, FADS1, FADS2, FAH, FAHD1, FASN, FDFT1, FDPS, FECH, FHIT, FKRP, FKTN, FNTA, FNTB, FPGS, FPGT, FUCA1, FUCA2, FUT4, FUT8, FXN, G6PC3, G6PD, GAA, GALC, GALE, GALK1, GALM, GALNS, GAMT, GANAB, GANC, GAPDH, GART, GATM, GBA1, GBE1, GCAT, GCDH, GCH1, GCK, GCLC, GCLM, GCSH, GFPT2, GFUS, GGCT, GGCX, GGH, GGPS1, GGT5, GGT7, GK, GLA, GLB1, GLCE, GLDC, GLO1, GLS, GLUD1, GMDS, GMPPA, GMPR, GMPR2, GMPS, GNPAT, GNPDA1, GNPDA2, GNPNAT1, GNS, GOT2, GPAA1, GPAM, GPAT4, GPCPD1, GPD1L, GPD2, GPHN, GPI, GPX1, GPX3, GPX4, GPX7, GPX8, GRHPR, GSR, GSS, GSTK1, GSTM3, GSTM4, GSTO1, GSTP1, GSTT1, GSTZ1, GUK1, GXYLT1, GXYLT2, GYG1, GYG2, GYS1, H6PD, HACD1, HACD2, HACD3, HADH, HADHB, HCCS, HDDC3, HEXA, HEXB, HEXD, HGSNAT, HIBADH, HIBCH, HK2, HMBS, HMGCL, HMGCS1, HMOX1, HMOX2, HNMT, HS2ST1, HS6ST1, HS6ST2, HSD17B1, HSD17B10, HSD17B12, HSD17B4, HSD17B7, HSD17B8, HSD3B7, HYAL2, HYAL3, HYI, HYKK, ICMT, IDH2, IDH3A, IDH3B, IDH3G, IDI1, IDNK, IDS, IDUA, IMPA1, IMPA2, IMPDH1, INPP1, INPP4A, INPP5A, INPP5B, INPP5F, INPP5K, INPPL1, IPMK, ISYNA1, ITPA, ITPK1, ITPKA, ITPKB, ITPKC, IVD, KDSR, KHK, KMT2B, KMT2D, KMT5A, KYAT1, KYAT3, L3HYPDH, LAP3, LCAT, LCLAT1, LDHA, LFNG, LHPP, LIPA, LIPG, LPCAT3, LPCAT4, LPGAT1, LPIN2, LPL, LRTOMT, LSS, LTC4S, LYPLA1, LYPLA2, MAN1A2, MAN1B1, MAN1C1, MAN2A1, MAN2A2, MAN2B1, MAN2B2, MAN2C1, MANBA, MAOB, MAT2B, MBOAT1, MBOAT7, MCAT, MCCC1, MCCC2, MDH2, ME1, MECR, MGAT1, MGAT2, MGAT3, MGAT4A, MGAT4B, MGAT5, MGLL, MGST1, MGST2, MIF, MINPP1, MLYCD, MMAB, MMUT, MOCS1, MOCS2, MOGS, MPI, MPST, MRI1, MSMO1, MTFMT, MTHFD1, MTHFD1L, MTHFD2L, MTHFR, MTHFS, MTM1, MTMR1, MTMR2, MTMR3, MTMR4, MTR, MVD, MVK, NADK, NADK2, NADSYN1, NAGA, NAGK, NAGLU, NAGS, NAMPT, NANP, NANS, NDST1, NDUFA1, NDUFA10, NDUFA11, NDUFA13, NDUFA2, NDUFA3, NDUFA6, NDUFA9, NDUFB1, NDUFB10, NDUFB2, NDUFB3, NDUFB4, NDUFB5, NDUFB7, NDUFB9, NDUFC1, NDUFC2, NDUFS1, NDUFS2, NDUFS3, NDUFS5, NDUFS6, NDUFS7, NDUFS8, NDUFV1, NDUFV2, NDUFV3, NEU1, NFS1, NIT2, NME1, NME1-NME2, NME2, NME3, NME4, NME7, NMNAT1, NMRK1, NNMT, NNT, NPL, NPR2, NQO1, NSDHL, NT5C, NT5E, NT5M, NTPCR, NUDT12, NUDT16, NUDT2, NUDT5, NUDT9, NUS1, OCRL, OGDH, OXSM, P4HA1, P4HA2, PAFAH1B1, PAFAH1B2, PAFAH2, PAICS, PANK1, PANK2, PANK3, PC, PCBD1, PCBD2, PCCA, PCCB, PCK2, PCYOX1, PCYT1A, PCYT2, PDE4A, PDE4B, PDE4D, PDE6B, PDE7A, PDE8A, PDE8B, PDE9A, PDHB, PDSS1, PDSS2, PDXK, PEMT, PFAS, PFKFB2, PFKFB3, PFKL, PFKM, PFKP, PGAM1, PGD, PGLS, PGM1, PGM2, PGM2L1, PGM3, PGP, PGS1, PHGDH, PHOSPHO2, PHYKPL, PI4K2A, PI4K2B, PI4KA, PI4KB, PIGB, PIGC, PIGF, PIGG, PIGH, PIGK, PIGL, PIGM, PIGN, PIGO, PIGP, PIGQ, PIGS, PIGT, PIGU, PIGV, PIGW, PIGX, PIGZ, PIK3C2A, PIK3C3, PIK3CA, PIK3CB, PIKFYVE, PIP4K2A, PIP4K2B, PIP5K1A, PIP5K1C, PIPOX, PISD, PKM, PLA2G15, PLA2G2A, PLA2G5, PLA2G6, PLAAT3, PLCB1, PLCB3, PLCD1, PLCD3, PLCE1, PLCG1, PLD1, PLD2, PLOD1, PLOD2, PLOD3, PLPP1, PLPP2, PLPP3, PMM1, PMVK, PNPLA2, PNPLA3, PNPLA6, PNPO, POFUT1, POFUT2, POGLUT1, POMGNT1, POMGNT2, POMT1, POMT2, PPA2, PPAT, PPCDC, PPCS, PPOX, PPT1, PPT2, PRDM2, PRPS2, PRUNE1, PRXL2B, PSAT1, PSPH, PSTK, PTDSS1, PTDSS2, PTEN, PTGDS, PTGES, PTGES2, PTGES3, PTGS1, PYCR1, PYCR2, PYCR3, PYGB, PYGL, QDPR, QPRT, RBKS, RCE1, RDH10, RDH11, RDH5, RETSAT, RFNG, RGN, RIMKLA, RPE, RPE65, RPN1, RPN2, RRM2, RRM2B, SAT1, SC5D, SCD, SCD5, SCLY, SCP2, SDHB, SDHC, SDHD, SDSL, SELENOI, SEPHS1, SEPSECS, SETD1A, SETD1B, SETD2, SETD3, SETD7, SETDB1, SETDB2, SETMAR, SGMS1, SGMS2, SGPL1, SGPP1, SGSH, SHMT1, SHMT2, SLC27A5, SLC33A1, SMOX, SMPD1, SMPD2, SMS, SOAT1, SORD, SPHK1, SPR, SPTLC2, SQLE, SQOR, SRD5A1, SRD5A3, SRM, SRR, ST3GAL2, ST3GAL4, ST6GALNAC4, ST6GALNAC5, ST6GALNAC6, ST8SIA1, STT3A, STT3B, SUCLA2, SUCLG2, SUOX, SUV39H2, SYNJ1, SYNJ2, TECR, THEM4, TIGAR, TK1, TK2, TKFC, TKT, TM7SF2, TMEM86B, TMLHE, TPI1, TPK1, TPMT, TST, TXNDC12, TXNRD1, TXNRD2, TXNRD3, TYMP, TYMS, UAP1, UAP1L1, UCK2, UCKL1, UGP2, UMPS, UPP1, UPRT, UQCR10, UQCRC1, UQCRQ, UROD, UROS, UST, UXS1, VKORC1, VKORC1L1, XYLT2, ZMPSTE24
Column: 41419_2022_5358_MOESM6_ESM.xlsx-2_UpregMetaboGenes-Metabolism_genes_OE_in_M-HIGH_cells_from_N-10X_dataset
Caption: MHIGH cells in each dataset using the 2019 KEGG list of 1586 metabolic elements [**4**]  Supplemental Table S4

Genes (859): AADAT, AASS, ACAA1, ACAA2, ACACA, ACAD8, ACADM, ACADS, ACADSB, ACADVL, ACAT1, ACER3, ACHE, ACLY, ACO1, ACO2, ACOT2, ACOT8, ACOX1, ACOX3, ACP1, ACP2, ACSBG1, ACSF3, ACSL3, ACSL6, ACSS1, ACSS2, ACSS3, ACYP1, ACYP2, ADA, ADCY1, ADCY2, ADCY3, ADCY6, ADCY8, ADCY9, ADH5, ADI1, ADK, ADO, ADPGK, ADSL, ADSS2, AGA, AGK, AGL, AGPAT1, AGPAT2, AGPAT3, AGPAT5, AGPS, AHCY, AHCYL1, AHCYL2, AK2, AK3, AK4, AK6, AKR1A1, AKR7A2, ALAD, ALAS1, ALDH18A1, ALDH1B1, ALDH1L1, ALDH2, ALDH3A2, ALDH4A1, ALDH5A1, ALDH6A1, ALDH7A1, ALDH9A1, ALDOA, ALDOC, ALG1, ALG10B, ALG11, ALG12, ALG13, ALG14, ALG2, ALG3, ALG5, ALG6, ALG8, ALPL, AMACR, AMD1, AMDHD2, AMPD2, APIP, APRT, ARSA, ARSB, ASAH1, ASH1L, ASL, ASPA, ASPNAT, ASS1, ATIC, ATP5F1A, ATP5F1D, ATP5MC1, ATP5MC3, ATP5PB, ATP5PD, ATP6AP1, ATP6V0C, ATP6V0D1, ATP6V0E1, ATP6V0E2, ATP6V1C1, ATP6V1D, ATP6V1E2, ATP6V1H, AUH, AZIN2, B3GALNT1, B3GALNT2, B3GALT6, B3GAT1, B3GAT3, B3GNT2, B3GNT5, B4GALT1, B4GALT2, B4GALT3, B4GALT4, B4GALT7, BBOX1, BCAT1, BCAT2, BCKDHB, BDH1, BDH2, BLVRB, BPGM, BPNT1, BPNT2, CA12, CA13, CA14, CA2, CA5B, CAD, CAMKMT, CANT1, CAT, CBR1, CBR3, CDIPT, CDO1, CDS2, CEPT1, CERS1, CERS2, CERS4, CERS5, CES2, CHAC2, CHDH, CHKA, CHPF, CHPF2, CHPT1, CHST10, CHST11, CHST12, CHST14, CHST2, CHST3, CHST7, CHSY1, CKB, CMAS, CMPK1, CMPK2, CNDP2, COASY, COLGALT1, COLGALT2, COMT, COQ2, COQ5, COQ7, COX10, COX11, COX15, COX17, COX5A, COX5B, COX6A1, COX6C, COX7A1, COX7A2, COX7A2L, COX7B, COX7C, COX8A, COXFA4L2, CPOX, CPT1A, CPT1C, CPT2, CRLS1, CRYL1, CS, CSAD, CSGALNACT1, CTH, CTPS1, CTPS2, CYB5R1, CYB5R2, CYB5R3, CYP27A1, CYP2J2, CYP2R1, CYP2U1, CYP3A5, CYP46A1, DBT, DCK, DCTD, DCTPP1, DCXR, DDO, DDOST, DEGS1, DERA, DGAT1, DGKD, DGKG, DGKH, DGKZ, DHCR7, DHDDS, DHFR, DHODH, DHRS11, DHRS3, DHRS4, DHRS4L2, DHTKD1, DLAT, DLD, DLST, DNMT1, DNMT3A, DOLK, DOT1L, DPAGT1, DPM1, DPM2, DPM3, DPYD, DTYMK, DUT, EARS2, EBP, ECHDC1, ECHS1, ECI1, ECI2, EHMT1, EHMT2, ELOVL1, ELOVL2, ELOVL5, ELOVL6, ENGASE, ENO1, ENO2, ENOPH1, ENOSF1, ENPP4, ENPP6, ENTPD2, ENTPD4, ENTPD5, ENTPD6, EPHX1, EPHX2, ETHE1, ETNK1, ETNK2, EXT2, EXTL2, EXTL3, EZH1, EZH2, FADS1, FADS2, FAH, FAHD1, FASN, FECH, FH, FHIT, FKRP, FKTN, FNTA, FNTB, FPGS, FPGT, FUCA1, FUCA2, FXN, G6PC3, G6PD, GAA, GALC, GALE, GALK1, GALM, GALNS, GAMT, GANAB, GANC, GAPDH, GART, GATM, GBA1, GBA2, GBE1, GCAT, GCDH, GCLC, GCLM, GCSH, GFPT1, GFPT2, GFUS, GGCT, GGCX, GGH, GGPS1, GK, GLA, GLB1, GLCE, GLDC, GLO1, GLS, GLUD1, GLUL, GLYCTK, GMDS, GMPPA, GMPPB, GMPR, GMPR2, GMPS, GNPAT, GNPDA1, GNPDA2, GNPNAT1, GNS, GOT1, GOT2, GPAA1, GPAM, GPCPD1, GPD1L, GPD2, GPI, GPT2, GPX1, GPX3, GPX4, GPX7, GRHPR, GSR, GSS, GSTK1, GSTM1, GSTM2, GSTM4, GSTO1, GSTP1, GSTT2B, GUCY1A2, GUK1, GUSB, GXYLT1, GYG1, GYG2, GYS1, H6PD, HADH, HADHA, HADHB, HAGH, HCCS, HDDC3, HEXA, HEXB, HGSNAT, HIBADH, HIBCH, HK1, HMBS, HMGCL, HMOX1, HMOX2, HNMT, HS2ST1, HS3ST1, HS6ST1, HS6ST2, HSD17B1, HSD17B10, HSD17B12, HSD17B4, HSD17B6, HSD17B7, HSD17B8, HYAL2, HYAL3, HYI, ICMT, IDH1, IDH2, IDH3A, IDH3B, IDNK, IDS, IDUA, IMPA1, IMPDH2, INPP1, INPP4A, INPP5B, INPP5E, INPP5F, INPP5K, INPPL1, IPPK, ISYNA1, ITPA, ITPK1, ITPKB, ITPKC, IVD, KDSR, KHK, KMT2B, KMT2D, KMT2E, KYAT3, L3HYPDH, LAP3, LCAT, LCLAT1, LDHA, LFNG, LHPP, LIPA, LPCAT1, LPCAT3, LPCAT4, LPIN2, LPL, LRTOMT, LSS, LTA4H, LYPLA1, LYPLA2, MAN1A2, MAN1B1, MAN1C1, MAN2A1, MAN2A2, MAN2B1, MAN2B2, MAN2C1, MANBA, MAOA, MAOB, MAT2A, MAT2B, MBOAT2, MBOAT7, MCAT, MCCC1, MCCC2, MCEE, MDH1, ME1, ME2, MECR, MGAT1, MGAT2, MGAT4A, MGAT4B, MGLL, MGST1, MGST2, MGST3, MINPP1, MLYCD, MMAB, MMUT, MOCS1, MOCS2, MOGS, MPI, MPST, MRI1, MTAP, MTFMT, MTHFD1, MTHFD1L, MTHFD2, MTHFD2L, MTHFR, MTHFS, MTM1, MTMR1, MTMR14, MTMR2, MTR, MVD, MVK, NADK, NADK2, NADSYN1, NAGA, NAGK, NAGLU, NAMPT, NANP, NANS, NDST1, NDUFA1, NDUFA10, NDUFA11, NDUFA12, NDUFA2, NDUFA3, NDUFA8, NDUFB10, NDUFB3, NDUFB4, NDUFB5, NDUFB6, NDUFB7, NDUFC1, NDUFS1, NDUFS3, NDUFS4, NDUFS5, NDUFS6, NDUFS7, NDUFS8, NDUFV1, NDUFV2, NDUFV3, NEU1, NFS1, NIT2, NME2, NME3, NME4, NME6, NME7, NMNAT1, NMNAT3, NMRK1, NNMT, NNT, NPL, NPR2, NQO1, NSD1, NSD2, NSD3, NSDHL, NT5C, NT5E, NT5M, NTPCR, NUDT12, NUDT16, NUDT2, NUDT5, NUDT9, NUS1, OAT, OCRL, ODC1, OGDH, OGT, OXCT1, OXSM, P4HA1, P4HA2, PAFAH1B2, PAFAH2, PAICS, PANK2, PAPSS1, PCBD1, PCBD2, PCCA, PCCB, PCYOX1, PCYT1A, PCYT1B, PCYT2, PDE1C, PDE4A, PDE4B, PDE4C, PDE4D, PDE6B, PDE6D, PDE8A, PDE8B, PDE9A, PDHA1, PDHB, PDSS2, PDXK, PEMT, PFKFB2, PFKFB3, PFKFB4, PFKL, PFKM, PFKP, PGAM1, PGAM2, PGD, PGLS, PGM1, PGM2, PGM2L1, PGM3, PGP, PGS1, PHGDH, PHOSPHO2, PHYKPL, PI4K2A, PI4K2B, PI4KA, PI4KB, PIGA, PIGB, PIGC, PIGF, PIGG, PIGH, PIGK, PIGL, PIGM, PIGN, PIGO, PIGP, PIGQ, PIGS, PIGT, PIGU, PIGV, PIGW, PIGX, PIGZ, PIK3C2A, PIK3C2B, PIK3C3, PIK3CA, PIK3CB, PIKFYVE, PIP4K2B, PIP4K2C, PIP5K1A, PIP5K1B, PIP5K1C, PIPOX, PKM, PLA2G12A, PLA2G15, PLA2G4C, PLA2G5, PLAAT3, PLCB1, PLCB3, PLCD1, PLCD3, PLCE1, PLCG1, PLD2, PLD3, PLOD1, PLOD2, PLOD3, PMM1, PMVK, PNP, PNPLA2, PNPLA4, PNPLA6, PNPO, POFUT1, POFUT2, POGLUT1, POMGNT1, POMGNT2, POMT1, POMT2, PPA2, PPAT, PPCDC, PPCS, PPOX, PPT1, PPT2, PRPS1, PRPS2, PRUNE1, PRXL2B, PSAT1, PSPH, PSTK, PTDSS1, PTDSS2, PTGES2, PTGES3, PTS, PYCR1, PYCR2, PYCR3, PYGB, PYGL, QDPR, QPRT, RBKS, RCE1, RDH10, RDH11, RDH5, RENBP, RETSAT, RFK, RFNG, RGN, RIMKLA, RIMKLB, RPE, RPIA, RPN1, RPN2, RRM1, RRM2, RRM2B, SACM1L, SAT1, SAT2, SC5D, SCD, SCD5, SCLY, SCP2, SDHA, SDHB, SDHC, SDHD, SDSL, SELENOI, SEPHS1, SEPHS2, SEPSECS, SETD1A, SETD2, SETD3, SETD7, SETDB1, SGMS1, SGPL1, SGSH, SHMT1, SHMT2, SLC27A5, SLC33A1, SMOX, SMPD1, SMPD2, SMPD4, SMS, SOAT1, SORD, SPHK1, SPHK2, SPR, SPTLC1, SRD5A1, SRD5A3, SRM, SRR, ST3GAL1, ST3GAL2, ST3GAL3, ST3GAL4, ST3GAL6, ST6GALNAC4, ST6GALNAC6, ST8SIA1, ST8SIA5, STT3A, STT3B, SUCLA2, SUCLG1, SUCLG2, SUOX, SUV39H1, SYNJ2, TCIRG1, TECR, THEM4, THTPA, TK1, TK2, TKT, TMLHE, TPI1, TPK1, TPMT, TST, TXNDC12, TXNRD1, TXNRD2, TXNRD3, TYMP, TYMS, UAP1, UAP1L1, UCK1, UCK2, UCKL1, UGCG, UGP2, UMPS, UPP1, UPRT, UQCRB, UQCRC1, UQCRC2, UQCRHL, UROD, UROS, UXS1, VKORC1L1, XYLB, XYLT2, ZMPSTE24
Column: 41419_2022_5358_MOESM6_ESM.xlsx-2_UpregMetaboGenes-Metabolism_genes_OE_in_M-HIGH_cells_from_PA-10X_dataset
Caption: MHIGH cells in each dataset using the 2019 KEGG list of 1586 metabolic elements [**4**]  Supplemental Table S4

Genes (77): ABAT, ACSS3, ACTA2, ANGPTL1, APBB2, AQP4, ARAP2, BACE2, BMP2, BMP7, CCDC91, CCN1, CCN2, CDH11, CDH2, CDK14, CDK6, CEBPB, CHI3L1, CHN1, DGKH, DIO2, EDNRB, EFNA5, ETV1, ETV5, FABP7, FAM107A, FKBP9, FN1, FOXP1, FUT8, GABRB1, GFAP, HOPX, IL6ST, INTS6, ITM2C, KCTD12, LGALS3, LGALS3BP, LIFR, LPCAT2, LRRN3, LRRTM3, MBNL3, MLC1, MMP16, MOB3B, MT3, NT5E, NUFIP1, PMP22, PTPRZ1, RAB3GAP2, RFC3, RFTN1, RHOBTB3, RHOJ, SAT1, SEMA3A, SEMA5A, SLCO1C1, SNAI1, SNAI2, SNX16, SOAT1, SPARC, STAT3, TFPI, TMEM108, TMEM132B, TMEM216, TNC, TWIST1, VIM, XRCC4
Column: 41419_2022_5358_MOESM4_ESM.xlsx-7_oRG_EMT_TEADmig_signatures-Unnamed_1
Caption: groups (Mann–Whitney, BH-adjusted p-value < 0.01) highlighted the genes overexpressed in MHIGH cells (Table S**2**)  Supplemental Table S2

Genes (186): AACS, ABAT, ACACA, ACOT7, ACSL1, ACSM2B, ACSM4, ADCY1, ADCY5, AFMID, AGPAT4, AK1, AK3, AKR1B1, AKR1C1, ALAS2, ALDH1L2, ALG6, ASAH2, ASNS, ATP6V0A4, ATP6V0D1, ATP6V1G2, B3GALT2, B3GAT1, B3GAT2, B3GNT7, B4GALNT1, B4GALT6, BHMT2, BPNT1, CA8, CDS1, CEL, CERK, CERS6, CHST6, CKMT1A, CKMT1B, CMPK1, COX6A2, COX6B2, COX8C, CPT1C, CTPS1, CYB5R4, CYP1A2, CYP26B1, CYP27B1, CYP27C1, CYP2D6, CYP7B1, DGAT2, DGKB, DGKI, DOLPP1, EHMT2, ELOVL4, ENO2, ENO4, ENPP1, ENPP2, ENPP4, ENTPD4, EOGT, ETNK1, ETNK2, EXTL1, EZH2, FASN, FHIT, FMO5, FUT1, FUT2, FUT6, FUT9, GAD1, GAD2, GAL3ST1, GBGT1, GCNT2, GDPD1, GDPD3, GFPT1, GFUS, GGPS1, GNE, GPD1, GSTA4, GSTO2, GSTT2, GUCY1A1, GUCY1A2, GUCY1B1, HAGH, IDH2, IDI2, INMT, INPP1, INPP5F, IPPK, KMT5B, LPCAT2, LPGAT1, LPIN1, ME1, ME3, MFNG, MGAT3, MPO, MPST, MTAP, MTMR2, MTMR4, MTMR6, MTMR7, MTMR8, NAT8, NDST4, NDUFB11, NEU3, NEU4, NIT2, NME1-NME2, NME6, NMNAT1, NMNAT2, NOS1, NSD2, NSD3, NT5C2, ODC1, OLAH, OXCT2, PAFAH1B1, PAFAH1B2, PAFAH1B3, PAPSS1, PC, PDE10A, PDE2A, PDE3B, PDE6A, PDE7A, PDE9A, PDSS2, PDXP, PI4KA, PIK3C2B, PIP4K2A, PIP4K2C, PKLR, PLA2G10, PLA2G4A, PLA2G4E, PLCB1, PLCB4, PLCD4, PLCG2, PPA1, PTGDS, PTGIS, PTS, RRM1, RRM2, SETD1B, SETMAR, SMPD3, SRD5A3, ST3GAL2, ST3GAL5, ST6GAL1, ST6GAL2, SULT2A1, SYNJ1, TAT, THEM4, TPMT, TREH, TUSC3, TXNRD1, UGDH, UGT2B15, UGT8, UROS, XYLB
Column: 41419_2022_5358_MOESM7_ESM.xlsx-Trajectory_metaboDEgenes-Metabolism_genes_overexpressed_in_S3-S1_compared_to_S1-S0
Caption: oxidative stress response, extracellular matrix (ECM) modeling, and membrane composition rearrangements. BH-adjusted p-value < 0.0**5**  Supplemental Table S5

Genes (138): ACACA, ACAT1, ACOT7, ACOX1, ACSBG2, ACSL1, ADCY9, AFMID, AGPAT4, AK1, AK3, AKR1C1, ALAD, ALDH18A1, ALG6, AMD1, ASAH2, ASNS, ATP6V0A4, ATP6V1B2, ATP6V1D, ATP6V1G1, ATP6V1H, AUH, B3GALNT1, B3GNT7, B4GALNT1, BPNT1, CAD, CARNS1, CDS1, CEL, CERS6, CHAC1, CHST3, CKMT1B, CMPK1, CMPK2, COX7A2, COX8C, CTPS1, CYP2D6, DCTPP1, DGKI, DHDDS, DLST, DNMT1, DOLPP1, DPM2, DUT, EHMT2, ENO2, ENPP2, EXTL1, EZH2, FASN, FKTN, FUT6, FUT9, G6PD, GAA, GAD1, GAL3ST1, GBA2, GFPT1, GFPT2, GGPS1, GNPDA2, GNPNAT1, GPD1, GPD2, GSTA4, GSTO2, GUCY1A2, GUCY1B1, HACD3, IDH2, INPP1, INPP5E, INPP5F, IPPK, ME3, MGAT5, MPST, MTHFD1, MTHFD1L, MTMR2, MTMR4, MTMR6, MTMR7, NADSYN1, NAT8, NDST4, NDUFA8, NDUFB11, NIT2, NME1-NME2, NMRK2, NSD1, NSD3, NT5C2, ODC1, OXCT1, PAFAH1B1, PAFAH1B2, PAFAH1B3, PAPSS1, PC, PDE7A, PDSS1, PDSS2, PGM3, PI4KA, PIP4K2A, PIP4K2B, PIP4K2C, PKLR, PLCD4, PLCG2, PMM1, PPA1, PRPS1, PTEN, PTS, SCLY, SETD1B, SETMAR, SMPD3, SRM, ST3GAL2, ST6GAL1, SUCLA2, THEM4, TUSC3, TYMS, UGT8, UROS, XYLB
Column: 41419_2022_5358_MOESM7_ESM.xlsx-Trajectory_metaboDEgenes-Metabolism_genes_overexpressed_in_S3-S1_compared_to_S1-S2
Caption: oxidative stress response, extracellular matrix (ECM) modeling, and membrane composition rearrangements. BH-adjusted p-value < 0.0**5**  Supplemental Table S5

Genes (213): ACOT12, ACSBG2, ADK, AGPAT5, AHCYL1, ALAS1, ALAS2, ALDH18A1, ALDH6A1, ALDOA, ALG12, ALG13, ALG3, ALG6, AMD1, AOX1, APRT, ASL, ATP5MC1, ATP5PD, B3GLCT, B3GNT7, BCAT1, BPNT2, CAD, CBR1, CBR3, CBS, CERS2, CHIT1, CHST3, CMPK1, COX17, COX5A, COX8A, COX8C, CTPS1, DAD1, DEGS1, DGKG, DGKI, DHCR24, DHCR7, DHDDS, DHFR, DHRS4, DLST, DNMT1, DOLPP1, DTYMK, DUT, ELOVL1, ELOVL6, ENO1, ENOSF1, EPRS1, FADS1, FDPS, G6PD, GART, GGCT, GGH, GLO1, GLUD1, GMPS, GNPNAT1, GPAA1, GPAM, GPD2, GSTO1, GSTP1, GSTT2, GUCY2C, GUSB, HADH, HAGH, HCCS, HIBCH, HS2ST1, ICMT, IDH2, IDI1, INPP5D, INPPL1, KMT5A, LAP3, LDHA, LPGAT1, LPL, MAN1A2, MAN2B1, MAT2B, MGAT5, MGLL, MMUT, MOCS2, MPST, MTHFD1, MTMR1, MTMR2, NDUFA3, NDUFA6, NDUFA7, NDUFB11, NDUFC1, NEU4, NIT2, NME1-NME2, NME2, NT5E, NUDT5, OAT, OXCT1, PAICS, PANK2, PC, PCCB, PCYT1A, PCYT2, PDE4B, PDE8A, PDE8B, PDHB, PFKL, PFKM, PFKP, PGAM1, PGM2, PGM3, PGS1, PHGDH, PI4KB, PIGK, PIGM, PIGO, PIGP, PIGQ, PIGS, PIGT, PIGV, PIK3C2A, PIK3CB, PIP4K2A, PIP4K2B, PKM, PLA2G15, PLA2G4A, PLAAT3, PLCB3, PLCD4, PLCG1, PLOD1, PLOD2, PLOD3, PLPP1, PLPP3, PMM1, PMVK, PNPLA2, POFUT1, POGLUT1, POMT2, PPA2, PPAT, PPCDC, PPT1, PRPS1, PRPS2, PSAT1, PTDSS1, PTGS2, PYCR1, PYCR2, PYGB, PYGL, QDPR, RFNG, RPN1, RRM1, RRM2, SAT1, SCLY, SDHD, SDSL, SEPHS1, SGSH, SHMT2, SLC27A5, SMPD4, SMS, SOAT1, SORD, SQLE, SRM, STT3A, STT3B, SUCLG2, SUV39H1, TECR, TK1, TKT, TPI1, TXNDC12, TXNRD2, TYMP, TYMS, UAP1, UAP1L1, UCKL1, UGP2, UMPS, VKORC1L1, XYLB
Column: 41419_2022_5358_MOESM7_ESM.xlsx-Trajectory_metaboDEgenes-Metabolism_genes_overexpressed_in_S3-S1_compared_to_S3-S4
Caption: oxidative stress response, extracellular matrix (ECM) modeling, and membrane composition rearrangements. BH-adjusted p-value < 0.0**5**  Supplemental Table S5

Genes (90): ABAT, ACOT7, ADCY6, AGPAT4, AK1, AK3, AKR1B1, ALG6, AMD1, B4GALNT1, BHMT2, BPNT1, CA8, COX8C, CTPS1, DEGS1, DGKB, DGKI, DHTKD1, DOLPP1, DUT, EHMT2, EZH2, FKTN, FMO5, FUT6, FUT9, GGPS1, GNPDA2, GPD1, HAGH, INPP4A, IPPK, KMT5A, ME3, MFNG, MMUT, MOCS2, MOGS, MPST, MTHFD1, MTMR2, NADSYN1, NAT8, NDUFB11, NEU4, NIT2, NSD3, NUDT16, PAFAH1B1, PAPSS1, PCCB, PCYT2, PDE3B, PDSS2, PFKL, PGM3, PGS1, PIGK, PIGL, PIGQ, PIGT, PIGV, PIK3CB, PIP4K2B, PLA2G4A, PLCG1, PLPP1, PMM1, POGLUT1, PPT2, PRPS2, PTDSS1, PYCR1, PYGB, RFNG, RIMKLB, SETD1B, SMPD3, ST6GAL2, SUV39H1, THEM4, TPK1, TXNRD2, TYMS, UAP1, UAP1L1, UMPS, VKORC1L1, XYLB
Column: 41419_2022_5358_MOESM7_ESM.xlsx-Trajectory_metaboDEgenes-Metabolism_genes_overexpressed_in_S3-S1_compared_to_S5-S3
Caption: oxidative stress response, extracellular matrix (ECM) modeling, and membrane composition rearrangements. BH-adjusted p-value < 0.0**5**  Supplemental Table S5

Genes (10): ALG6, COX8C, CTPS1, DGKI, DOLPP1, MPST, MTMR2, NDUFB11, NIT2, XYLB
Column: 41419_2022_5358_MOESM7_ESM.xlsx-Trajectory_metaboDEgenes-Metabolism_genes_overrexpressed_in_S3-S1_compared_to_each_other_branch
Caption: oxidative stress response, extracellular matrix (ECM) modeling, and membrane composition rearrangements. BH-adjusted p-value < 0.0**5**  Supplemental Table S5

Genes (10): ACTN4, PTK2, PXN, SMAD3, SPARCL1, TGFB1, THBS1, TLN1, TNC, VCL
Column: 41419_2022_5358_MOESM3_ESM.xlsx-2_Motility_signature_genes-Gene_symbol; 41419_2022_5358_MOESM3_ESM.xlsx-3_Correlation-Unnamed_1
Caption: motile state, we implemented a data reduction approach driven by a molecular signature (Fig. **1**)  Supplemental Table S1

Paper: PMC9618559 (part 2 of 2)
